Gene lists read by software from the paper's tables and supplementary files (Rummagene). Names were converted to human gene symbols, whatever the organism studied; row order is not kept.

Genes (111): NOCT, PNCK, SSBP2, ZNRF1, EHD1, DUSP5, NFKBIE, IL1R1, PPP1R13L, ZNF160, C4orf51, EFNA3, PFKP, ZNF816-ZNF321P, KREMEN2, SPAG4, PTP4A2, TSC22D3, DHRS13, GADD45B, CAMKK1, MIMS1, SDC4, ING3, ONECUT1, BHLHE40, NR4A2, ARID3B, PRR5-ARHGAP8, CD83, FSTL3, CRIM1, GPI, HIC1, KISS1R, NFKBID, BBC3, TBC1D2, RARA, CYP51A1, URGCP-MRPS24, GPRC5A, SMAD7, EPAS1, MICALL2, NAB2, NR4A1, TBC1D10A, KLF10, PDGFB, RLF, MAFF, EPHA2, NIPAL2, NFKB1, SENP8, CRAMP1, FAIM, LHX4, ZNF775, ANKRD37, TPTEP2-CSNK1E, VEGFA, EGR3, PPARGC1B, PER1, SLC7A5, ACSS2, TACR2, KATNAL2, HES7, F3, PPP1R18, IFNGR2, KLF6, KDM6B, GGT7, NUP58, SLCO4A1, KLHL32, SERPINI1, ANGPTL4, RNF24, SPESP1, BHLHE41, ST3GAL1, NINJ1, KDM3A, CARD10, RAB20, FOSL2, GIPR, MYC, SLC2A1, LMNTD2, KIAA0040, SH3GL3, USP43, NEDD4, ODAD1, EGR1, TNFRSF12A, EPC2, DNAJC28, DBP, LOXL2, TMEM170B, WWC1, TIPARP, YPEL2, GUK1
Column: 12964_2024_1488_MOESM1_ESM.docx-1-Symbol; 12964_2024_1488_MOESM1_ESM.docx-1-Ensembl

Paper: PMC10795328
